Paper: PMC12394655 (part 2 of 3)
Gene lists read by software from the paper's tables and supplementary files (Rummagene). Names were converted to human gene symbols, whatever the organism studied; row order is not kept.

Column: 41598_2025_10031_MOESM2_ESM.xlsx-ST3-Protein
Genes (2229): A1BG, AAMDC, AARSD1, ABCA2, ABHD14B, ABL1, ABO, ACAA1, ACADM, ACADSB, ACAN, ACE, ACE2, ACHE, ACOT13, ACOX1, ACP1, ACP5, ACP6, ACRBP, ACRV1, ACTA2, ACTN2, ACVRL1, ACY1, ACY3, ACYP1, ADA, ADA2, ADAM12, ADAM15, ADAM22, ADAM23, ADAM8, ADAM9, ADAMTS13, ADAMTS15, ADAMTS16, ADAMTS4, ADAMTS8, ADAMTSL2, ADAMTSL4, ADAMTSL5, ADD1, ADGRB3, ADGRD1, ADGRE1, ADGRE2, ADGRE5, ADGRF5, ADGRG1, ADGRG2, ADGRV1, ADH1B, ADH4, ADIPOQ, ADM, AFAP1, AFM, AFP, AGER, AGR2, AGR3, AGRN, AGRP, AGT, AGXT, AHCY, AHNAK, AHNAK2, AHSG, AHSP, AIDA, AIF1, AIF1L, AIFM1, AKR7L, AKT1S1, AKT2, ALCAM, ALDH1A1, ALDH3A1, ALDH5A1, ALPI, ALPP, AMBP, AMIGO2, AMN, AMOT, AMPD3, AMY2A, AMY2B, ANG, ANGPT1, ANGPT2, ANGPTL1, ANGPTL2, ANGPTL3, ANGPTL4, ANGPTL7, ANK2, ANKMY2, ANPEP, ANXA1, ANXA11, ANXA2, ANXA3, ANXA4, ANXA5, AOC1, AOC3, AP1G2, AP2B1, AP3B1, AP3S2, APBB1IP, APCS, APEX1, APLP1, APOA1, APOA2, APOA4, APOBR, APOC1, APOD, APOE, APOF, APOH, APOL1, APOM, APP, APPL2, APRT, ARB2A, AREG, ARF6, ARFIP1, ARG1, ARG2, ARHGAP1, ARHGAP25, ARHGAP45, ARHGAP5, ARHGEF1, ARHGEF10, ARHGEF5, ARL13B, ARL2BP, ARSA, ARSB, ART3, ART5, ASAH1, ASAH2, ASGR1, ASGR2, ASPN, ASPSCR1, ASRGL1, ASS1, ATG16L1, ATOX1, ATP5IF1, ATP5PO, ATP6V1D, ATP6V1F, ATP6V1G2, ATRAID, ATRN, ATXN10, ATXN2L, ATXN3, AXIN1, AXL, AZI2, AZU1, B2M, B3GNT7, B4GALT1, B4GAT1, BACC1, BAG3, BAG4, BAIAP2, BANK1, BCAM, BCAN, BCAT1, BCHE, BCL2, BCL2L1, BCL2L11, BCL2L15, BDNF, BECN1, BGLAP, BGN, BID, BIN2, BIRC2, BLMH, BLNK, BLVRB, BMP10, BMP4, BMP6, BMPER, BNIP2, BNIP3L, BOC, BOLA1, BPIFA2, BPIFB1, BPIFB2, BRAP, BRDT, BRK1, BRSK2, BSG, BST1, BST2, BTC, BTD, BTN1A1, BTN2A1, BTN3A2, C19orf12, C1GALT1C1, C1QA, C1QL2, C1QTNF1, C1QTNF5, C1QTNF9, C1R, C1RL, C1S, C1orf116, C1orf56, C2, C2CD2L, C2orf69, C3, C4BPB, C5, C6orf58, C7, C8B, C9, C9orf40, CA1, CA11, CA12, CA13, CA14, CA2, CA3, CA4, CA5A, CA6, CA9, CABP2, CACNB1, CACNB3, CACYBP, CALB1, CALCA, CALCB, CALCOCO1, CALCOCO2, CAMKK1, CAMSAP1, CANT1, CAPG, CAPN3, CAPS, CARHSP1, CASC3, CASP1, CASP10, CASP2, CASP3, CASP4, CASP7, CASP8, CASP9, CAT, CBLIF, CBLN4, CBS, CCDC134, CCDC50, CCDC80, CCER2, CCL11, CCL13, CCL14, CCL15, CCL16, CCL17, CCL18, CCL19, CCL2, CCL20, CCL21, CCL22, CCL23, CCL24, CCL25, CCL26, CCL27, CCL28, CCL3, CCL4, CCL5, CCL7, CCL8, CCN1, CCN2, CCN3, CCN4, CCN5, CCNE1, CCS, CD101, CD109, CD14, CD160, CD163, CD164, CD164L2, CD177, CD1C, CD200, CD200R1, CD207, CD209, CD22, CD226, CD244, CD248, CD27, CD274, CD276, CD28, CD2AP, CD300A, CD300C, CD300E, CD300LF, CD300LG, CD302, CD33, CD34, CD36, CD38, CD4, CD40, CD40LG, CD46, CD48, CD5, CD55, CD58, CD59, CD5L, CD6, CD63, CD69, CD7, CD70, CD72, CD74, CD79B, CD80, CD83, CD84, CD86, CD8A, CD93, CD99, CD99L2, CDA, CDC26, CDC27, CDC37, CDC42BPB, CDCP1, CDH1, CDH15, CDH17, CDH2, CDH23, CDH3, CDH5, CDH6, CDHR1, CDHR2, CDHR5, CDK5RAP3, CDKN1A, CDKN2D, CDNF, CDON, CDSN, CEACAM1, CEACAM16, CEACAM19, CEACAM20, CEACAM21, CEACAM5, CEACAM6, CEACAM8, CEBPB, CELA2A, CELA3A, CELSR2, CEMIP2, CEND1, CEP112, CEP170, CEP20, CEP43, CEP85, CERT1, CES1, CES2, CES3, CETN2, CETN3, CFB, CFC1, CFD, CFH, CFHR2, CFHR4, CFHR5, CFI, CFP, CGA, CGREF1, CHAC2, CHAD, CHCHD10, CHCHD6, CHGA, CHGB, CHI3L1, CHIT1, CHL1, CHLSN, CHM, CHMP1A, CHMP6, CHRDL1, CHRDL2, CIAPIN1, CILP, CIRBP, CIT, CKAP4, CKB, CLC, CLEC10A, CLEC11A, CLEC12A, CLEC14A, CLEC1A, CLEC1B, CLEC2L, CLEC3B, CLEC4A, CLEC4C, CLEC4D, CLEC4G, CLEC4M, CLEC5A, CLEC6A, CLEC7A, CLGN, CLIC5, CLIP2, CLMP, CLPS, CLSPN, CLSTN2, CLSTN3, CLTA, CLU, CLUL1, CMC1, CNDP1, CNP, CNPY2, CNPY4, CNTN1, CNTN2, CNTN3, CNTN4, CNTN5, CNTNAP2, CNTNAP4, COCH, COL15A1, COL18A1, COL1A1, COL24A1, COL28A1, COL2A1, COL3A1, COL4A1, COL5A1, COL6A3, COL9A1, COLEC12, COMMD1, COMP, COMT, COQ7, CORO1A, CPA1, CPA2, CPA4, CPB1, CPB2, CPE, CPLX2, CPM, CPOX, CPPED1, CPQ, CPVL, CPXM1, CPXM2, CR1, CR2, CRACR2A, CREG1, CRELD1, CRELD2, CRH, CRHBP, CRIM1, CRIP2, CRIPTO, CRISP2, CRISP3, CRKL, CRLF1, CRNN, CRTAC1, CRTAM, CRTAP, CRYBB1, CRYBB2, CRYGD, CRYM, CRYZL1, CSDE1, CSF1, CSF1R, CSF2, CSF2RB, CSF3, CSF3R, CSNK1D, CSNK2A1, CSPG4, CST1, CST3, CST5, CST6, CST7, CSTB, CTBS, CTF1, CTHRC1, CTRB1, CTRC, CTRL, CTSB, CTSC, CTSD, CTSE, CTSF, CTSH, CTSL, CTSO, CTSS, CTSV, CTSZ, CUZD1, CX3CL1, CXADR, CXCL1, CXCL10, CXCL11, CXCL12, CXCL13, CXCL14, CXCL16, CXCL17, CXCL3, CXCL5, CXCL6, CXCL8, CXCL9, CYB5R2, CYTL1, DAAM1, DAB2, DAG1, DAPK2, DAPP1, DARS1, DBH, DBI, DBN1, DBNL, DCBLD2, DCC, DCLRE1C, DCN, DCTD, DCTN1, DCTPP1, DCUN1D1, DCXR, DDAH1, DDC, DDHD2, DDI2, DDR1, DDT, DFFA, DGCR6, DHRS4L2, DIPK2B, DKK1, DKK3, DKK4, DKKL1, DLG4, DLK1, DLL1, DLL4, DMP1, DNAJA2, DNAJA4, DNAJB1, DNAJB14, DNAJB6, DNAJC21, DNAJC6, DNER, DNM1, DNM3, DNMBP, DNPEP, DNPH1, DOC2B, DOCK9, DOK2, DPEP1, DPEP2, DPP10, DPP4, DPP6, DPP7, DPT, DPY30, DRAXIN, DRC8, DRG2, DSC2, DSCAM, DSG2, DSG3, DSG4, DTD1, DTX3, DTYMK, DUSP29, DUSP3, DUT, DXO, DYNC1H1, DYNLT1, DYNLT3, EBAG9, ECE1, ECHDC3, ECHS1, ECI2, ECM1, EDA2R, EDAR, EDDM3B, EDIL3, EDN1, EDNRB, EEF1D, EFCAB14, EFEMP1, EFHD1, EFNA1, EFNB2, EGF, EGFL7, EGFLAM, EGFR, EGLN1, EHBP1, EHD3, EIF1AX, EIF2AK2, EIF2AK3, EIF2S2, EIF4B, EIF4E, EIF4G1, EIF4G3, ELAC1, ELN, ELOA, ENAH, ENDOU, ENG, ENO1, ENO2, ENO3, ENOX2, ENPP2, ENPP5, ENPP6, ENPP7, ENSA, ENTPD2, ENTPD5, ENTPD6, ENTR1, EPCAM, EPHA1, EPHA2, EPHA4, EPHB4, EPHB6, EPHX2, EPO, EPPK1, EPS8L2, ERBB2, ERBB3, ERBB4, ERBIN, EREG, ERI1, ERMAP, ERN1, ERP29, ERP44, ESAM, ESM1, ESYT2, EVI5, EXOSC10, EXTL1, EZR, F10, F11, F11R, F12, F13B, F2, F2R, F3, F7, F9, FABP1, FABP2, FABP3, FABP4, FABP5, FABP6, FABP9, FADD, FAM13A, FAM171B, FAM20A, FAM3B, FAM3C, FAM3D, FAP, FAS, FASLG, FBLN2, FBN2, FBP1, FCAMR, FCAR, FCER1A, FCER2, FCGR2A, FCGR2B, FCGR3B, FCN1, FCN2, FCRL1, FCRL2, FCRL3, FCRL5, FCRL6, FCRLB, FES, FETUB, FGA, FGF19, FGF2, FGF21, FGF23, FGF5, FGFBP1, FGFBP2, FGFBP3, FGFR2, FGFR4, FGL1, FGR, FIS1, FKBP14, FKBP1B, FKBP4, FKBP5, FKBP7, FKBPL, FLI1, FLRT2, FLT1, FLT3, FLT3LG, FLT4, FN1, FNDC1, FNTA, FOLH1, FOLR1, FOLR2, FOLR3, FOXJ3, FOXO1, FRZB, FSHB, FST, FSTL1, FSTL3, FTCD, FUCA1, FUOM, FURIN, FUS, FUT1, FUT8, FXN, FXYD5, FYB1, GABARAP, GADD45GIP1, GAL, GALNT10, GALNT2, GALNT3, GALNT5, GALNT7, GAPDH, GART, GAS2, GAS6, GASK1A, GAST, GATD3, GBP1, GBP2, GBP4, GC, GCC1, GCHFR, GCNT1, GDF15, GDF2, GDNF, GET3, GFAP, GFRA1, GFRA2, GFRA3, GFRAL, GGACT, GGCT, GGH, GGT1, GGT5, GHR, GHRHR, GHRL, GIGYF2, GIMAP7, GIMAP8, GIP, GIPC2, GIPC3, GIT1, GKN1, GLA, GLB1, GLO1, GLOD4, GLRX, GLRX5, GLT8D2, GM2A, GMFG, GMPR, GMPR2, GNAS, GNE, GNLY, GNPDA1, GNPDA2, GOLGA3, GOLM2, GOPC, GORASP2, GOT1, GP1BA, GP1BB, GP2, GP5, GP6, GPA33, GPC1, GPC5, GPD1, GPHA2, GPI, GPIHBP1, GPNMB, GPR15LG, GPR37, GPRC5C, GRHPR, GRIK2, GRK5, GRN, GRP, GSN, GSR, GSTA1, GSTA3, GSTM4, GSTP1, GSTT2B, GTF2IRD1, GTPBP2, GUCA2A, GUCY2C, GUSB, GYS1, GZMA, GZMB, GZMH, H2AP, HADH, HAGH, HAO1, HARS1, HAVCR1, HAVCR2, HBEGF, HBQ1, HBZ, HCLS1, HDDC2, HDGF, HDGFL2, HEBP1, HEG1, HEPACAM2, HEPH, HEXIM1, HGF, HGFAC, HHEX, HIP1R, HJV, HLA-A, HLA-DRA, HLA-E, HMBS, HMCN2, HMOX1, HMOX2, HNMT, HNRNPK, HNRNPUL1, HPCAL1, HPGDS, HPSE, HRC, HRG, HS1BP3, HS3ST3B1, HS6ST1, HS6ST2, HSBP1, HSD11B1, HSD17B14, HSDL2, HSPA1A, HSPA2, HSPB1, HSPB6, HSPG2, HTRA2, HYAL1, HYOU1, ICA1, ICAM1, ICAM2, ICAM3, ICAM4, ICAM5, ICOSLG, IDI2, IDO1, IDS, IDUA, IFI30, IFIT3, IFNAR1, IFNGR1, IFNGR2, IFNL1, IFNLR1, IGDCC4, IGF1R, IGF2R, IGFBP1, IGFBP3, IGFBP4, IGFBP6, IGFBP7, IGFBPL1, IGHMBP2, IGSF21, IGSF3, IGSF8, IGSF9, IKBKG, IKZF2, IL10, IL10RA, IL10RB, IL12B, IL12RB1, IL12RB2, IL13, IL13RA1, IL15, IL15RA, IL16, IL17C, IL17D, IL17F, IL17RA, IL17RB, IL18, IL18BP, IL18R1, IL18RAP, IL19, IL1A, IL1B, IL1R1, IL1R2, IL1RAP, IL1RN, IL20RB, IL22, IL22RA1, IL2RA, IL2RG, IL31, IL31RA, IL32, IL33R, IL34, IL36G, IL36R, IL3RA, IL4R, IL5RA, IL6, IL6R, IL6ST, IL7, IL7R, IMMT, IMPA1, IMPACT, INHBB, INHBC, INPP1, INPP5D, INPPL1, INSL4, INSL5, INSR, IPCEF1, IQGAP2, IRAG2, ISLR2, ISM1, IST1, ITGA11, ITGA2, ITGA5, ITGA6, ITGAL, ITGAM, ITGAV, ITGB1, ITGB1BP2, ITGB2, ITGB5, ITGB6, ITGB7, ITGBL1, ITIH1, ITIH3, ITIH4, ITIH5, ITM2A, ITPA, ITPR1, JAM2, JAM3, JCHAIN, JPT2, KAZALD1, KAZN, KDM3A, KDR, KEL, KHK, KIAA0319, KIAA2013, KIF22, KIFBP, KIR2DL2, KIR2DL3, KIR2DS4, KIR3DL1, KIR3DL2, KIRREL2, KIT, KITLG, KLB, KLK1, KLK10, KLK11, KLK12, KLK13, KLK14, KLK15, KLK4, KLK6, KLK7, KLK8, KLKB1, KLRB1, KLRD1, KLRF1, KLRK1, KRT18, KRT19, KRT5, KYAT1, KYNU, L1CAM, L3HYPDH, LACRT, LACTB2, LAG3, LAIR1, LAIR2, LAMA4, LAMB1, LAMP1, LAMP2, LAMP3, LARP1, LAT, LAT2, LATS1, LAYN, LBP, LBR, LCAT, LCN15, LCN2, LCP1, LDLR, LDLRAP1, LECT2, LEFTY2, LEPR, LGALS1, LGALS3, LGALS3BP, LGALS4, LGALS8, LGALS9, LGMN, LHB, LHPP, LIFR, LILRA2, LILRA3, LILRA5, LILRA6, LILRB1, LILRB2, LILRB4, LILRB5, LIPF, LMNB1, LMNB2, LMOD1, LONP1, LPA, LPCAT2, LPL, LPO, LPP, LRCH4, LRG1, LRIG1, LRP1, LRP11, LRPAP1, LRRC25, LRRC37A2, LRRC38, LRRC59, LRRFIP1, LRRN1, LRTM2, LSM8, LSP1, LTA, LTA4H, LTB, LTBP2, LTBP3, LTBR, LUZP2, LXN, LY6D, LY75, LY9, LY96, LYAR, LYN, LYPD3, LYPD8, LYVE1, LYZL2, LZTFL1, M6PR, MAD1L1, MAGED1, MAMDC2, MAMDC4, MAN1A2, MAN2B2, MANF, MANSC1, MANSC4, MAP1LC3B2, MAP2, MAP2K1, MAP2K6, MAP4K5, MAPK9, MAPKAPK2, MAPRE3, MARCO, MARS1, MASP1, MATN2, MATN3, MAX, MB, MBL2, MCAM, MCEE, MCEMP1, MCFD2, MCTS1, MDGA1, MDH1, MDK, MECR, MEGF10, MEGF11, MEGF9, MELTF, MEP1A, MEP1B, MEPE, MERTK, MESD, MET, METAP2, MFAP4, MFAP5, MFGE8, MGLL, MGMT, MIA, MICALL2, MIF, MILR1, MINDY1, MINK1, MLN, MME, MMP1, MMP10, MMP12, MMP13, MMP15, MMP3, MMP7, MMP8, MMP9, MMUT, MOCS2, MOG, MORF4L2, MPHOSPH8, MPI, MPIG6B, MPO, MRC1, MRI1, MRPL58, MSLN, MSMB, MSR1, MSRA, MST1, MSTN, MTDH, MTHFD2, MTHFSD, MTIF3, MTSS1, MTSS2, MTUS1, MUC13, MUC16, MUC2, MVK, MXRA8, MYBPC1, MYCBP2, MYDGF, MYH9, MYL3, MYL4, MYL6B, MYOC, MYOM3, MZB1, MZT1, NAA80, NAAA, NADK, NAGA, NAGK, NAGPA, NAP1L4, NAPRT, NARS1, NBL1, NBN, NCAM1, NCAM2, NCAN, NCF2, NCR1, NCR3LG1, NCS1, NECAP2, NECTIN1, NECTIN2, NECTIN4, NEDD4L, NEDD9, NEFL, NELL1, NELL2, NENF, NEXN, NFASC, NFATC1, NFATC3, NFKB1, NFKBIE, NFU1, NFX1, NGRN, NHERF1, NHERF2, NHLRC3, NID1, NID2, NINJ1, NIT1, NIT2, NME3, NMI, NMNAT1, NOMO1, NOS1, NOS2, NOTCH1, NOTCH2, NOTCH3, NPC2, NPDC1, NPHS1, NPL, NPPB, NPPC, NPTX1, NPTX2, NPTXR, NPY, NRCAM, NRGN, NRP1, NRP2, NSFL1C, NT5C, NT5C1A, NT5C3A, NT5E, NTF3, NTRK2, NTRK3, NUB1, NUBP1, NUCB2, NUDC, NUDT16, NUDT2, NUDT5, NUMB, NXPH3, OBP2B, OCLN, ODAM, OGA, OGFR, OGN, OLFM4, OLR1, OMD, OMG, OMP, OPHN1, OPLAH, OPTC, ORM1, OSCAR, OSM, OSMR, OSTN, OTOA, OTUD6B, OTUD7B, OXT, P4HB, PACS2, PADI2, PADI4, PAEP, PAFAH1B3, PAG1, PAGR1, PAIP2B, PAK4, PALM, PALM2AKAP2, PALM3, PAM, PAMR1, PAPPA, PARD3, PARK7, PARP1, PAXX, PBLD, PCARE, PCBD1, PCDH1, PCDH12, PCDH17, PCDH7, PCDH9, PCDHB15, PCOLCE, PCSK7, PCSK9, PCYT2, PDAP1, PDCD1, PDCD1LG2, PDCD5, PDCD6, PDE5A, PDGFA, PDGFB, PDGFC, PDGFRA, PDGFRB, PDIA3, PDIA4, PDIA5, PDLIM5, PDLIM7, PDRG1, PDXDC1, PDZD2, PDZK1, PEAR1, PECAM1, PECR, PENK, PEPD, PER3, PF4, PFKFB2, PGA4, PGD, PGF, PGLYRP1, PGLYRP2, PGLYRP4, PGR, PHACTR2, PHLDB1, PHLDB2, PHOSPHO1, PHYKPL, PI16, PI3, PIBF1, PIGR, PIK3AP1, PIK3IP1, PILRA, PILRB, PINLYP, PKD1, PKD2, PKLR, PKN3, PLA2G10, PLA2G15, PLA2G1B, PLA2G2A, PLA2G4A, PLA2G7, PLAT, PLAU, PLAUR, PLB1, PLCB2, PLEKHO1, PLG, PLPBP, PLTP, PLXDC1, PLXDC2, PLXNA4, PLXNB2, PLXNB3, PM20D1, PMM2, PNLIP, PNLIPRP1, PNLIPRP2, PNMA1, PNPT1, PODXL, PODXL2, POF1B, POLR2F, POMC, PON1, PON2, PON3, POSTN, PPBP, PPCDC, PPIB, PPIF, PPM1F, PPP1R12A, PPP1R14A, PPP1R14D, PPP1R2, PPP1R9B, PPP2R5A, PPP3R1, PPY, PRAP1, PRCP, PRDX2, PRDX5, PRDX6, PRELP, PRG2, PRG3, PRKAB1, PRKAR1A, PRKAR2A, PRKG1, PRKRA, PRL, PRND, PROC, PROCR, PROK1, PROS1, PRR4, PRRT3, PRSS2, PRSS22, PRSS27, PRSS53, PRSS8, PRTFDC1, PRTG, PRTN3, PRUNE2, PSAP, PSAPL1, PSCA, PSG1, PSIP1, PSMD9, PSME1, PSME2, PSMG3, PSMG4, PSPN, PSRC1, PSTPIP2, PTGDS, PTGES2, PTGR1, PTH, PTH1R, PTN, PTP4A3, PTPN1, PTPN6, PTPRB, PTPRC, PTPRF, PTPRH, PTPRK, PTPRM, PTPRN2, PTPRR, PTPRS, PTPRZ1, PTRHD1, PTS, PTX3, PVALB, PVR, PXDNL, PXN, PYDC1, PYY, PZP, QDPR, QPCT, QSOX1, RAB10, RAB11FIP3, RAB27B, RAB2B, RAB44, RAB6A, RABEP1, RABEPK, RALB, RALY, RARRES1, RARRES2, RASSF2, RBKS, RBM17, RBP1, RBP2, RBP5, RBP7, RBPMS, RBPMS2, RECK, REEP4, REG1A, REG1B, REG3A, REG3G, REG4, RELB, RELT, REN, RET, RETN, RGCC, RGMA, RGMB, RGS8, RHOC, RIDA, RIGI, RILP, RILPL2, RIPK4, RLN2, RNASE1, RNASE10, RNASE3, RNASE4, RNASE6, RNASEH2A, RNASET2, RNF149, RNF43, RNF5, ROBO1, ROBO2, ROBO4, ROR1, RP2, RPA2, RRM2B, RSPO1, RSPO3, RTBDN, RTN4IP1, RTN4R, RUVBL1, RWDD1, S100A11, S100A12, S100A13, S100A14, S100A16, S100A4, S100G, S100P, SAA4, SAMD9L, SAT2, SAXO6, SBSN, SCAMP3, SCARA5, SCARB2, SCARF1, SCARF2, SCG2, SCG3, SCGB1A1, SCGB3A1, SCGB3A2, SCGN, SCLY, SCN4B, SCPEP1, SCRG1, SCRN1, SDC1, SDC4, SDCCAG8, SDHB, SDK2, SEC31A, SEL1L, SELE, SELENOP, SELL, SELP, SELPLG, SEMA3F, SEMA3G, SEMA4C, SEMA4D, SEMA6C, SEMA7A, SEPTIN3, SEPTIN8, SEPTIN9, SERPINA1, SERPINA11, SERPINA12, SERPINA3, SERPINA4, SERPINA5, SERPINA6, SERPINA7, SERPINA9, SERPINB1, SERPINB6, SERPINB8, SERPINB9, SERPINC1, SERPIND1, SERPINE1, SERPINE2, SERPINF1, SERPINF2, SERPING1, SERPINH1, SERPINI1, SERPINI2, SESTD1, SETMAR, SEZ6, SEZ6L, SEZ6L2, SFRP1, SFRP4, SFTPA1, SFTPA2, SFTPD, SGSH, SH2B3, SH2D1A, SH3BP1, SH3GLB2, SHBG, SHD, SHISA5, SHMT1, SHPK, SIAE, SIGLEC1, SIGLEC10, SIGLEC5, SIGLEC6, SIGLEC7, SIGLEC8, SIGLEC9, SIL1, SIRPA, SIRPB1, SIRT1, SIRT2, SIT1, SKAP1, SKAP2, SLA2, SLAMF1, SLAMF6, SLAMF7, SLAMF8, SLC12A2, SLC16A1, SLC1A4, SLC27A4, SLC39A14, SLC39A5, SLC51B, SLITRK1, SLITRK2, SLITRK6, SLMAP, SLURP1, SMAD1, SMAD3, SMAD5, SMARCA2, SMNDC1, SMOC1, SMOC2, SMPD1, SMPD3, SMPDL3A, SMTN, SNAP23, SNAP25, SNAP29, SNCA, SNCG, SNED1, SNRPB2, SNX15, SNX18, SNX2, SNX5, SNX9, SOD1, SOD2, SOD3, SORCS2, SORD, SORT1, SOST, SPAG1, SPARC, SPARCL1, SPART, SPESP1, SPINK1, SPINK2, SPINK4, SPINK5, SPINK6, SPINK8, SPINT1, SPINT2, SPINT3, SPOCK1, SPON1, SPON2, SPP1, SPRING1, SPRR3, SPRY2, SPTLC1, SRP14, SRPK2, SRPX, SSC4D, SSC5D, SSH3, SSNA1, ST13, ST3GAL1, ST6GAL1, STAB2, STAM, STAT2, STAT5B, STC1, STC2, STIP1, STK11, STK4, STX16, STX3, STX4, STX6, STX7, STX8, STXBP1, SUGP1, SULT1A1, SULT2A1, SUMF1, SUMF2, SUOX, SUSD1, SUSD2, SUSD4, SUSD5, SV2A, SWAP70, SYAP1, SYT1, SYTL4, TACC3, TACSTD2, TADA3, TAFA5, TALDO1, TARBP2, TAX1BP1, TBC1D17, TBC1D23, TBCA, TBCB, TBCC, TBL1X, TCL1A, TCN1, TCN2, TCTN3, TDP1, TDRKH, TEF, TEK, TEX101, TF, TFF1, TFF2, TFF3, TFPI, TFPI2, TFRC, TG, TGFA, TGFB1, TGFB2, TGFBI, TGFBR2, TGFBR3, TGM2, TGOLN2, THAP12, THBD, THBS2, THBS4, THOP1, THPO, THSD1, THTPA, THY1, TIA1, TIE1, TIGIT, TIMD4, TIMM10, TIMP1, TIMP2, TIMP3, TIMP4, TINAGL1, TIPE2, TJAP1, TK1, TLR1, TLR3, TLR4, TMCO5A, TMED8, TMEM106A, TMEM132A, TMEM25, TMPRSS11D, TMPRSS15, TMPRSS5, TMSB10, TNC, TNF, TNFAIP2, TNFAIP8, TNFRSF10A, TNFRSF10B, TNFRSF10C, TNFRSF11A, TNFRSF11B, TNFRSF12A, TNFRSF13B, TNFRSF13C, TNFRSF14, TNFRSF17, TNFRSF19, TNFRSF1A, TNFRSF1B, TNFRSF21, TNFRSF4, TNFRSF6B, TNFRSF8, TNFRSF9, TNFSF10, TNFSF11, TNFSF12, TNFSF13, TNFSF13B, TNFSF14, TNFSF8, TNIP1, TNN, TNR, TNXB, TOMM20, TOP1, TOP2B, TOR1AIP1, TP53, TP53BP1, TP53I3, TP53INP1, TPBGL, TPD52L2, TPK1, TPMT, TPP1, TPSAB1, TPSD1, TRAF2, TRAF3, TRDMT1, TREH, TREM2, TREML1, TREML2, TRIAP1, TRIM24, TRIM25, TRIM40, TRIM5, TRIM58, TSC22D1, TSHB, TSPAN1, TSPAN15, TSPAN8, TSPYL1, TST, TTF2, TTN, TTR, TWF2, TXLNA, TXNDC15, TXNDC5, TXNDC9, TXNL1, TXNRD1, TYMP, TYRO3, TYRP1, UBE2B, UBE2L6, UBXN1, UFD1, UGDH, ULBP2, UMOD, UNC5D, UNC79, UPB1, UROD, UROS, USO1, USP25, USP28, USP47, USP8, UXS1, VAMP5, VAMP8, VASH1, VASN, VASP, VAT1, VAV3, VCAM1, VCAN, VEGFA, VEGFB, VEGFC, VEGFD, VGF, VIT, VMO1, VNN1, VNN2, VPS28, VPS37A, VPS4B, VPS53, VSIG10, VSIG10L, VSIG2, VSIG4, VSIR, VSNL1, VSTM1, VSTM2L, VTA1, VTCN1, VTI1A, VWA1, VWC2, VWC2L, VWF, WARS1, WAS, WASF1, WASF3, WASHC3, WASL, WFDC1, WFDC12, WFDC2, WFIKKN1, WFIKKN2, WIF1, WNT9A, WWP2, XCL1, XG, XIAP, XPNPEP2, XRCC4, YAP1, YARS1, YES1, YOD1, YTHDF3, YWHAQ, ZBP1, ZBTB16, ZFYVE19, ZNRD2, ZNRF4, ZP3
